Paper: PMC7678849 (part 2 of 8)
Source: Rummagene, which extracts columns of genes from supplementary tables. Genes are given as human symbols even where the study used another organism, and not in the table's order.

Column: 41467_2020_19579_MOESM4_ESM.xlsx-Sheet1-Unnamed_9
Caption: chromatin precipitates from GalNAz-treated cells showed the incorporation of azides into O-GlcNAc proteins (Fig. **1**)  Supplementary Dataset 1
Genes (987): JUN, LMNB1, SNW1, MTA2, ZNF207, ADAR, RIPK1, SMARCC1, ZC3HAV1, RAI1, PPP1CA, PROCR, CKAP4, FEN1, CAND1, PAX8, SF3A1, YEATS2, SNRPA, RPL38, RBFOX2, SLC38A2, RPSA, DIS3, CEP170, GPR180, SBDS, TRIM33, TMEM123, SOX9, H1-10, MED1, ZMIZ1, IRF2BPL, TCEA1, RBMS2, RPS18, SP1, FLNB, CCT7, ATF7IP, ZNF281, MAD1L1, CENPV, ATXN1, ADK, UBAP2, TAB1, DDX17, NUP153, LBR, CSNK2B, MATR3, KRT9, NSUN2, RPS16, TXNDC5, SS18L1, EWSR1, PPIA, TNS1, KRT1, RALY, HDLBP, KRT16, CIRBP, FBL, PKM, TRPC5, FIP1L1, PSME3, H2AZ2, ABCE1, YARS1, NQO1, MCM5, UAP1, HMGB3, RPL15, EIF4G1, STAM, RAB6B, SRP14, RPL4, EEF1D, TLN1, OGT, RRBP1, NUDC, CARM1, RPL21, HNRNPUL2, NONO, RPS20, TOP1, SRRT, RPS24, DNAJC9, PAX6, WDR5, PRMT1, EPHA2, RBM3, PRRC2B, ACACA, FHL2, NUP85, ITGA3, RPS27, CKB, NUFIP2, CLUH, AP2A2, MRTFB, RPL12, MED14, RPRD1B, CSE1L, LUC7L2, RPS10, TUBB2B, HNRNPA3, NPM1, ZNF326, RPL7A, NOP58, REPS1, COPG1, SRCAP, PFN2, RPS2, LUC7L, ASPH, STIP1, PRPF8, KRT18, UBR4, LPP, HSPB1, YTHDF3, SUMO2, RBM27, RAN, NUP160, HNRNPK, SF3A3, FXR2, RPS3A, PPP1R12A, SUMO1, TFAP4, NOL4L, USP10, CNOT4, UBN2, ZC3H14, PTK7, SETD1A, PSMC6, SSB, EDF1, KHDRBS1, HBA1, MCM6, YWHAB, U2SURP, LMNA, NARS1, SRSF10, EPRS1, EMD, ANKRD17, GBE1, YWHAQ, MAPRE1, TXNDC17, PABPC4, SON, SEC16A, PRRC1, BRD2, PUM1, H1-4, RPL19, BICRA, HMGB1, MLLT10, MAML1, CALM1, EEF1G, NFYA, TMEM109, RPRD2, NUP98, RBM26, SNRNP70, H3C14, XRN2, DHX9, RPL10A, TXNRD1, MTHFD1, TOX4, TAF9, RPL22, GAPDHS, TRA2B, RPL31, TLE3, MYH9, CLIC1, SBNO1, DST, TNRC6C, SRSF3, RTCB, UBA1, EIF4B, CCT4, PCBP1, NUTF2, RBM39, NFIA, MCAM, MOGS, IGF2BP3, ZYX, GANAB, LAMP1, CYFIP1, RPL18A, TCP1, ALCAM, SNRPD1, HCFC1, NOSIP, SASS6, CTBP2, VCL, PUM2, ANXA6, ERC1, MED15, SS18, AGFG1, TIA1, TAF4, BPTF, AXL, MYL12A, TOP2A, SMARCA5, HBB, RUVBL2, QKI, PICALM, TSC22D2, TMEM209, RPL32, TNPO1, SNRPN, RANBP1, TFG, HMGN2, EIF2S3, RPL17, HIVEP2, RPS11, RPS15A, NFIB, SMC1A, RPA1, CDK8, PCMT1, CHORDC1, RPL36, PFKL, ESD, CBL, H2BC21, RBMS1, GRN, CCT2, CROCC, PDCD6IP, TPI1, RPS25, HNRNPAB, PYGL, CD99L2, POGZ, ATF1, ALYREF, SART3, EEF1B2, SEC24C, RPS26, IGF2R, GDI2, RAE1, ZMYND8, COPA, RELA, UBE2M, STUB1, AHCY, NUP155, SRRM2, SSR4, RPL36AL, KANSL3, LARP4B, RPS9, TSLIG3A, RAD54L2, SEC24D, SNRPD2, AKR1B1, MCCC1, VPS37A, RPS8, SRSF9, WDR82, AP2B1, STMN1, EFTUD2, GPATCH8, NUP214, SFN, RPL3, XRCC5, RFX1, COPB2, MEF2D, IPO5, SARNP, ACTN4, POM121C, EDC4, LDHB, RBBP6, GSPT1, PUF60, UBQLN2, GART, SSRP1, NUP210, ATN1, POM121, MDH2, ARID2, IGF2BP2, MDH1, PRPF19, DSG2, NUP58, SERBP1, VIM, EIF4A1, RBM4, ANXA7, ILF3, ILF2, CFL1, NUMA1, EIF4A3, PML, FERMT2, S100A6, TUFM, ACAP1, SRSF1, SPTAN1, KRT5, NEDD8, VPS35, TK1, LGALS3, ATP5F1B, NAA15, PAPSS1, RAB10, RPS19, TRA2A, CTTN, MCM3AP, RPL14, YWHAE, NFAT5, DNAJA2, IDH1, HNRNPH3, ZNF185, SIX4, USP14, TMEM214, L1CAM, FLNA, EFNB1, LUC7L3, BCAS2, MAT2A, CPNE1, FUBP3, MAML2, CREB1, SMAP1, HNRNPU, ANXA1, SF3B3, DDX6, BUB3, RPL24, JMJD1C, AHSA1, CIAPIN1, MBNL1, ANKHD1, YTHDF2, ZMYM4, NPEPPS, CAPG, NRF1, TCF20, TNRC6A, PDLIM7, SMARCD2, EIF4A2, BCORL1, IRF2BP2, RACK1, RPS14, ELF1, JPT2, PODXL, PHPT1, PQBP1, EIF2S2, MT1M, ARNT, ZHX2, RIPOR1, MIF, SFPQ, GNAI2, EIF5B, PACS1, FOXK1, TALDO1, MYL6, KPNA6, RAB7A, PSPC1, DIDO1, H2AC6, EIF2S1, ACTB, SPEN, PHF21A, SMAD4, HSPA1A, CORO1C, DBI, SNRNP200, RPS6, PFKP, ATP5F1A, EIF4H, EIF3C, CD44, GLE1, NXF1, KIFC1, PSIP1, STMN2, TUBB6, EP400, FMR1, STAT3, NCLN, LIN54, AP2A1, IMPDH2, PPME1, CAD, SAP30BP, ZHX1, PGAM1, PCNA, NUP205, DDX39B, RBM12, GTF2F2, ZNF362, S100A10, TUBA1B, ANLN, CDK1, RPS27A, RPL9, DDX3X, CDKN2A, NASP, YTHDF1, ATXN2L, TARDBP, TPM3, PIN1, PABPN1, HNRNPM, DNMT1, NUP43, HSPA4L, EGFR, PDCD5, RFC4, ADRM1, RTRAF, DDX1, NUP35, NUP50, HNRNPA1, PRPF40A, PRDX1, THRAP3, CNOT2, DYNC1H1, CCT6A, HDAC1, CALU, CSPG4, HNRNPR, EMSY, QSER1, YWHAG, ERH, PCBP2, KRT10, DEK, HNRNPUL1, JPT1, ITGA6, SPTBN1, DNAJA1, LDLR, RBBP7, RHOC, FARSB, RARS1, NFKB1, DHX15, FKBP10, SLC25A5, RPL35, RNF2, SCAF8, HINT1, CIC, ZHX3, WDR1, SF3B1, ST13, PPP6R2, TSG101, NMT1, TUBB3, CLTC, ALDOA, SEH1L, SEPTIN2, TPM4, EIF3D, MAP4, DDX5, U2AF1, APOA2, ALB, TAF15, GTF2I, RPS5, TAB2, TPR, SEC24A, MCM7, MED13, PES1, RPL27, H1-2, RGPD3, PARP1, SEPTIN10, ICAM1, SARS1, FABP5, RBM14, YBX1, ACP1, HUWE1, RPS29, MCM2, PDIA3, PDIA6, RPL7, PA2G4, TCF12, H1-5, RPL18, VDAC2, PSMD5, GAPDH, PGK1, RPL10, MBNL2, MYBBP1A, CNOT1, RCC2, FASN, NUP42, NUCLEOLIN, HSP90AA1, U2AF2, SEPTIN9, LDHA, SEC23A, NCOA2, CD55, FOXK2, DYNLL1, NUDT21, MACROH2A1, FXR1, PAICS, SEC61A1, RPL37A, EIF5, RPL26, PTBP1, DDX21, SCAF11, TBCA, HSPA6, IPO7, TUBA1C, SEC24B, YLPM1, CHD8, H2AC20, SMU1, CCNK, ATXN1L, MCM3, HSPA5, NUDCD2, EYA3, FKBP1A, SMARCE1, MCM4, CRTC2, HGS, RBM10, FUS, SCYL2, HSP90B1, ZNF384, XRCC6, CKAP5, FKBP4, SRSF7, ABCB1, TMED9, DYRK1A, SF3B2, EEF2, FUBP1, DSP, SEPTIN7, RBBP4, TPX2, CAVIN1, LMNB2, UPF1, AHNAK, CSNK2A1, IGF2BP1, NOP56, OTUD4, TUBB, CCT8, DAZAP1, PPP1CC, DNAJB1, WNK3, RBM25, TXN, OXSR1, THBS1, CCT5, CPNE3, RPL23A, PFDN2, CELF1, PRDX2, TEAD1, RPL30, CCAR1, RUNX1, RNH1, SAFB, NUP107, RPS12, H2BC14, MYOF, CDV3, HSPD1, CDA, UNK, EEF1A2, JUP, ZFR, TMPO, ADH5, ANXA11, NCOA6, DCTN2, OTUB1, ATIC, LRIF1, CDK12, FN1, ANPEP, PRDX6, KRT6C, HNRNPD, PAFAH1B1, CCT3, MSN, SNU13, UBE2V2, NOP2, SEC23IP, ATXN2, RPL23, HNRNPC, HMGA1, HSPH1, PRP4K, HSPA8, BSG, PTPN23, DCP1A, PRRC2C, ITGB1, DSTN, RPS23, AARS1, EPB41L2, TCOF1, RPL8, GTPBP4, AKAP8L, SH3GLB2, UBAP2L, RPL11, OGA, PDLIM5, ZNF703, PPIB, VEZF1, TPBG, RPL29, ENY2, PLOD2, CAPRIN1, PDLIM1, SUGT1, PFN1, NUP93, FOSL1, HECTD1, RUVBL1, AGFG2, YWHAH, ELAVL1, SNRPD3, NFRKB, PPM1G, MYH10, KMT2A, PDCD6, SND1, SCRIB, TRIM25, RPS3, CBX3, PSMD2, TAGLN2, SH3RF1, APEX1, ELF2, AGO2, DDB1, CACYBP, GSTP1, BAG6, FKBP3, RNPS1, NCOR1, RPS4X, MTAP, ERP44, KRT7, HSP90AB1, NCOR2, RPL34, SEC61B, EZR, TPM1, EIF3B, PPP1CB, GORASP2, CDK11A, ETF1, WNK4, HYOU1, NOTCH1, XPO1, LIMA1, SRSF2, CDC37, EIF5A2, FHL1, BST2, MYO1C, DARS1, LGALS1, ZRANB2, CAPZA1, KPNB1, MED12, PXN, RPL28, RPL27A, SRSF6, PLOD1, KIF5B, WBP11, ACLY, FLNC, CPSF6, SF1, LRRC59, CDKN2AIP, MIDEAS, TPD52L2, TKT, RPS7, SEMA3D, SLC3A2, SEC31A, CPSF7, NAP1L1, NUP62, PHC3, ENO1, PLEC, CHD4, SRI, UCHL1, WDHD1, KTN1, SP3, HNRNPDL, VARS1, PHACTR4, G3BP1, PRRC2A, KRT14, DTYMK, CDC5L, RPL13, CSRP1, IKBIP, SMARCA4, ANXA2, SNRPE, PGD, JUNB, HNRNPA2B1, RPL5, ACTN1, SIN3A, KDM3B, WNK1, YWHAZ, SERPINH1, HEATR3, DDX19A, GMPS, GATAD2A, CDC42, TCERG1, PDIA4, DNAJC8, H1-0, HNRNPA0, ARCN1, CLIC4, NUP88, AP2M1, BZW2, RPL6, KPNA3, EPB41L3, SAP130, PCID2, KPRP, TRIM28, GATAD2B, FNBP4, G3BP2, KRT8, SRSF5, ARHGDIA, HNRNPF, LSM12, GOT2, PABPC1, RPN1, SUPT16H, TGM2, TAF6, ARID1A, PFDN1, TUBB4B, DPYSL2, EEF1A1, PHGDH, NT5E, SEC13, DKC1, FAU, PROC, TUBB2A, S100A11, LASP1, HNRNPH1, CNBP, RPS13, RANBP2, PRKDC, TFRC, TOR1AIP1, VCP, IQGAP1, FSCN1, PHC1, RBMX, CRIP2, ACTR3, HNRNPL, CBR1, NOMO1, SYNCRIP, NUP54, JUND, EIF3A, BCLAF1, POU2F1, TIAL1, SUN1, NME2, COLGALT1, RAD23B, KRT2, SMARCC2, RPS21, DDX46, RPL13A, NUP133, ALMS1, CLINT1, KHSRP, USP5, ANXA5, RANGAP1, NUP188, KPNA2

Column: 41467_2020_19579_MOESM7_ESM.xlsx-Sheet1-Unnamed_1
Caption: of nine replicates of at least one group, we pursued the further analysis of 1**4**  Supplementary Dataset 4
Genes (1139): CAND1, UBXN7, FOXP1, ELF1, SCRIB, AIP, GFAP, TMX1, FABP5, SMC3, APOA1, NINL, SRPRB, SF3B3, CDK5, COMT, DCAF7, LYPD3, RNPS1, VASN, PFDN2, SNX6, LAMP1, ADK, ELAVL1, UBE2M, NSUN2, UBE2I, FAS, PUF60, DDX1, FXR2, EEF1B2, PQBP1, ZHX3, NCOA6, API5, ITPR1, DDX3X, NUMA1, AGO2, CAPZB, JUNB, NOP2, ENY2, MOGS, ALYREF, NUP88, SRP72, NFIB, PRPS1, RBM3, FMR1, ILF3, CSRP1, BRD3, FHL1, IGF2R, FBXO2, RFC2, NUP85, LIMS1, AGFG2, RCL1, PHF23, RTRAF, CALR, LPP, LDHA, CRIP1, LUC7L, ASNS, ANXA5, GSE1, UTP4, XRCC6, PLOD3, POLR2A, SLIRP, GNS, MCM5, WNK1, MKRN2, WAC, SAA4, CNOT9, SMAD4, DNMT1, MED15, MBOAT7, RFX5, PPIA, SMC1A, KIFC1, KLF4, UBAP2, FLNB, PRMT1, PTPRF, AAAS, FUBP3, GSTP1, TRIP6, MEF2A, NUP37, BRD4, MYL3, NPM3, RIPK1, CCT6A, SYNC, TAF4B, PSMD6, DDB2, APOC1, EYA1, SIX4, AP1B1, BAG3, VDAC2, WDR26, PSIP1, LBR, SF3A2, STIM1, EMSY, PAX8, RRS1, DEK, SV2A, ZMYM4, PPP1CB, PDCD5, DDX47, PRPF3, CD320, PLOD1, COASY, ASPH, STRBP, SGCE, THY1, PTGR1, PBK, PAX6, HSPB8, ASH2L, HDAC1, SNX3, UHRF1, ALDOB, CLOCK, MCM3AP, H2AZ2, PTPRM, CNBP, TOMM34, EYA4, RING1, NUDT5, RFX1, RBPJ, WNK4, GLOD4, EIF3C, RAP1A, SNW1, PUS7, ACTN4, TRPC5, TROAP, WDHD1, EIF3L, CD276, PYGL, TMA16, SNTB1, DDX50, AIMP2, CLIP1, PHB1, MYO1C, STX7, SDHA, CCNL1, SF3B1, NUP43, TRIP12, TPM2, GRHPR, NFKB1, AP2B1, SRSF1, MAP2, RBM14, HADHB, PSMD8, DDX17, RAB7A, LRP1, FKBP5, ACLY, NOP16, PSMD4, FKBP3, SEPTIN7, STT3B, SBDS, LIMA1, EPHA2, UBN1, CSN2, RAD50, SUMO3, HGS, MYOF, MAML1, DCP1A, SRRM2, SERPINA1, TEX2, SUMO2, COPA, EMC1, TFRC, GLE1, DRG1, ATP5PO, PABPC4, PRDX5, ZFR, VPS35, SRSF5, RBM27, UCHL1, NFIC, IPO9, OGA, CHERP, HMGN1, CAP1, HMGB1, NTMT1, HNRNPU, ITGAL, KDM3B, SCAF8, SMTN, GAR1, ELOC, NUP50, SUN1, PCNA, KMT2A, CDK2, ZHX1, CDK12, RPRD2, CPSF2, SUPT6H, HMGN2, PDIA3, MAP4, SPTBN1, VDAC1, RAB5C, TRAPPC14, PABPN1, RGS11, PCF11, SNRPD3, ILF2, SMAP2, CHAF1A, GFPT1, NFAT5, TIAL1, CCAR1, NOL4L, PCCA, NAA25, FSCN1, RCN1, SF3A3, SON, CNN2, SSBP1, PTMA, CTBP2, DHX16, BUD23, BCOR, STX5, SND1, WDR70, H1-0, CDC73, EP300, UNK, NR3C1, NUTF2, RCC1, CSK, ERP29, TLE3, CNOT3, ALDH18A1, PLRG1, CCN6, WBP11, MAT2B, PIAS2, DSG2, SRP14, CDV3, MYH6, PON2, PRDX1, POGZ, ARID2, PRPF19, LSM2, RRP1B, TBL2, SRRT, ZFPL1, JUN, GLRX3, HNRNPL, PSME2, GALK2, HNRNPC, PGK1, RPN1, UPP1, COPZ1, NSF, RAN, ADH5, MCM6, SUMO1, NOP58, SCML2, TRAP1, MSH2, WNK3, APOL3, GPS2, BOLA2, MYH3, XPC, FNBP4, NCBP2, TRIM4, CREB1, B3GALT4, MRTFB, PWP2, FN1, GABPA, AP2M1, HNRNPF, GATM, COTL1, PLIN3, CIC, PLP2, WDR5, ADAR, PGAM1, MCCC1, MATR3, HBB, XPOT, FOXG1, ELF2, UGT8, HAT1, RRBP1, CSPG4, MIF, PPID, EEF2, CPSF1, TPM3, COPG2, LIN54, BICRA, BAG2, MUC1, PHGDH, DDX54, JUND, CRIP2, AP2A2, MED17, ALDOA, MYH14, WDR75, H1-10, CSTF2, GRN, THOC3, HMGB3, PAWR, EEF1D, ZYX, CSTF3, NUFIP2, NOC2L, UCHL5, MPRIP, SP1, SF3B6, COPG1, IPO4, ANXA7, SMAP1, UPF1, PPM1G, POP1, TOP1, TBCA, ANXA11, LMO7, XPO1, KRT7, EHD1, SMU1, CCNL2, CUL1, PRC1, ACTB, CIRBP, PRRC1, STAU1, EIF3G, EIF3D, BACC1, ABCB5, CBL, TPM1, KRT86, ABCF1, RBM8A, PDS5A, CNOT4, RXRA, PTK2, SNTB2, DDX6, HADHA, CELF1, TPD52L2, NPM1, DOT1L, FOSL1, DHX15, VAT1, CASC3, DKC1, NIT2, DPY30, FXR1, CD55, ARCN1, TNS3, FIGN, MTA3, STMN1, HNRNPK, LAMB1, PSMD5, IPO8, UBXN1, APOA2, PFDN5, NFRKB, DDX23, STAT3, XRRA1, SBNO1, DNM1L, RPF2, NRF1, AIFM3, MFAP1, ATN1, MDC1, PDIA4, MRC2, TBL3, CXXC1, RHOC, NUP98, MED14, YLPM1, FLNC, GGH, ILKAP, NEFH, ESYT1, PCBP2, BOP1, WDR1, BUB3, RBM12, CCNB1, CSDE1, ABCA6, MAML2, EMG1, PHF5A, FKBP4, AP2A1, MED25, RACK1, SET, CRTC3, BRD8, DDOST, PHB2, AGRN, STUB1, GRB2, DDB1, SRCAP, TCEA1, TSR1, BZW1, MLLT10, CCNK, PLEC, PPME1, FHL2, PPP1R12A, HLTF, GTPBP4, LDB1, ASXL2, SEPTIN10, IDI1, ACACA, PTBP1, FUS, CDK1, QSER1, NFIA, MED23, DNM2, SIN3B, PRDX6, ECT2, BCAS2, PPIB, TFAP4, PAFAH1B1, SFPQ, DDX42, ZMIZ1, GNAI2, MLXIP, CHD8, CRK, PSMD2, TUFM, KPNB1, ICAM1, TAB1, TMED4, KYNU, CAPG, LMNB1, RCOR1, SF3B2, TBX3, LSM12, SRSF2, FLRT2, MBP, ALDH2, DCTN2, TBCB, SP3, NCOR1, TRIM28, XRN2, ACSL4, ABCF3, HNRNPD, CALM3, GLMP, RCC2, NOLC1, CD44, HCFC1, TRAK1, CDK8, COPB2, MTAP, SF3A1, EIF3E, HSD17B10, SSRP1, MYPN, EIF3F, GTF2I, MRS2, TRA2B, LMAN2, S100B, PPIG, PLOD2, HSPA9, DAG1, PTBP3, BCAP31, TPR, PSMD3, SMC4, DIDO1, FOXK2, BTF3, NFYA, CD63, NELFE, MED1, RAB10, ADRM1, STRAP, ARF1, LMNB2, CARM1, PROC, PYM1, CREM, CLIC4, CENPU, KLF5, SPAG1, PPBP, NUMB, UGDH, PYGB, TDRD9, SARNP, HINT1, U2SURP, STIP1, NUDT21, CBR1, AQR, NCLN, APOC3, TAF15, NPC1, NEDD8, RAB6B, POLR3D, STMN2, NOC4L, PSMD9, NLE1, KIF2A, NUP35, NRG1, P4HA1, TOP2B, NAT10, AXL, QKI, PHF6, U2AF1, TNPO3, RFC3, CLU, CMBL, HMCES, MCM7, TIA1, APMAP, ALCAM, PCNP, PEG10, MED13, FOXK1, PITX1, PEAK1, NOSIP, PFDN6, CRTAP, ANXA2, ALDOC, EMD, CSN3, ARNT, PEBP1, SNRPA, RO60, RGPD5, KIF11, SIN3A, SAP30, SMC2, BST2, G6PD, PCBP1, RP9, P4HA2, GCN1, RFC4, ATXN2, TMA7, LEMD3, MAFK, LMNA, PSPC1, MCM4, ARPC3, SEPTIN11, OSTC, MRTO4, IPO5, PHF2, UBQLN2, PSME3, CNOT1, SCYL2, HNRNPR, G3BP1, KIF2C, WDR36, MBNL1, ATRN, MNT, FOXC1, SART3, SUDS3, ATF7IP, PDCD11, PTK7, CCAR2, RBBP6, PIN1, ANXA4, MAFF, RUNX2, APEX1, BUD31, IKBIP, MT1M, TEAD1, CARF, MYO1B, ACAT1, PUM1, U2AF2, YAP1, EWSR1, DAD1, NQO1, TPM4, LEMD2, EYA3, ABCF2, EP400, CERS2, GANAB, PPP1CA, STAM, OXSR1, EIF3B, LAMC1, THOC2, DLG5, NCEH1, ERP44, TMED9, RTF2, XRCC5, RBBP4, AHCY, NUP42, PFDN1, MAGT1, SMG7, NME2, RGPD3, MTREX, SPEN, ATXN10, LUZP1, SAFB, ECE1, RC3H2, GPX3, CENPV, RBM39, SNRPD1, RBMS1, ABCE1, APOC2, CIAO1, PROB1, DFFA, PA2G4, MED24, PODXL, NMT1, SS18L1, C19orf33, AGFG1, TES, P3H1, CDK13, CBX3, REL, UBE2N, P4HB, DDX27, TFG, KRR1, RBM33, MED12, PHPT1, TLE5, PRDX4, HDGF, SRSF7, EDF1, LASP1, SOX9, NACA, FEN1, CPSF6, STAT1, SASS6, NUDC, MTA2, CNDP2, AHDC1, XPO7, TRA2A, UTY, TAF6, GNL3, TWF2, CSTF1, KRT8, AHCTF1, NCOA5, BRD2, DHX9, S100P, WDR3, LDLR, MCM3, MT-CYB, POLR2B, MAGOHB, NCOA3, AP1G1, ARPC4, CPNE1, RAPH1, MTDH, CNOT2, SRSF6, RBM4, RAI1, KAT6A, MLLT6, ZHX2, VGLL3, MCAM, EBNA1BP2, EPPK1, ZBBX, SEPTIN9, SRSF9, AP1M1, SRSF3, SNRPD2, CTBP1, CKAP5, PPIL4, G3BP2, NUP54, UBN2, CCNT1, UBA1, NOMO1, OPA1, CD36, STAM2, FANCI, MTPN, RTCB, ITSN2, CD109, MBNL2, EEF1G, NCOA2, FKBP9, CNN3, NFYC, SS18, SURF2, PPP5C, MED20, RBP2, RRP12, CBLL1, RAB2A, MAU2, NUP62, PDCD6, MYO1E, ERH, PCSK1, NPTN, HK1, PACS1, GALK1, PALLD, VBP1, LRIF1, CPSF7, LYAR, TKT, KTN1, AGL, TPX2, CHD4, ATF1, NAA15, FOXO3, TCF20, ACTG1, NUP93, VEZF1, OTUB1, EFNB1, L1CAM, UTP20, HMGN4, TGM2, KPLCE, MCM2, DIS3, ITPR3, HUWE1, DDX5, UFD1, DAB2, ALMS1, RBM25, EIF3I, DDX41, GNL1, CLIC1, NASP, KIF5B, OTUD4, TCF12, INTS12, PABPC1, TAB2, PHC3, LDHB, GLMN, DPP10, CD47, TRIM24, NONO, ARPC2, S100A6, PUM2, ANXA6, UAP1, KDM1A, CDC42, UBTF, CBX1, PSMD1, SCN2A, CRTC2, HYOU1, MEF2D, RAD54L2, MDN1, MYEF2, BAG6, BASP1, BPTF, CROCC, CKAP4, THYN1, FLNA, LARP4, RPL14, MYL6, CD70, NCOR2, TAF4, SPTA1, RBMS2, ACTN1, UBR4, ACAA1, FOSL2, PPP6R2, COPB1, HSPB1, IPO7, SEPTIN2, RAB21, PSMG1, HMGN3, PRKDC, NUP58, EGFR, EEF1A1, CSNK2B, CLINT1, RFC1, PROCR, SUN2, AHSA1, LMAN1, ANXA1, PRDX2, GOLM2, SMAD3, AHSG, NEDD1, SYK, PGP, CPNE3, RUNX1, CDC37, KHSRP, EIF2A, KHDC4, OSTF1, RBM10, PCID2, ATF7, NXF1, HNRNPM, PIGG, ROBO1, DDX46, SUPT5H, XPO5, TRAM1, CDC5L, LARP1, THOP1, TXNRD1, ANLN, GOLM1, DENR, DDX21, CALU, HMGB2, NOP56, RALY, TXLNA, POLR1G, RBM47, NKRF, NPLOC4, CCN1, ACSL3, UFM1, ECPAS, TPBG, MSH6, BEST1, MYH10, CHTOP, ZFYVE19, C6orf58, ACAP1, CUL4B, RTN4, WDR82, SEC13, RBBP7, BCCIP, PML, HMGA1, DUS3L, PDIA6, FUBP1, PHC1, TOP2A, EIF1, BZW2, CEBPB, ABCD2, MYH9, CD59, REPS1, RAC1, IDH3A, NAMPT, ECH1, TAF9, CSE1L, TMOD3, RBM26, TLN1, EDC4, PLIN4, SRPRA, TNPO1, STOM, CYCS, CBX5, COPE, HM13, AIMP1, KPRP, EIF3A, PARP1, TAF5, POLDIP3, NCBP1, CD9, STT3A, TOX4, PPP1R3A, MYH7, RBMX, OGT, CYB5B, MEMO1

Column: 41467_2020_19579_MOESM14_ESM.xlsx-Sheet1-Unnamed_1
Caption: of 367 putative TFs were identified in the differential quantitative COGC-seq peaks (Supplementary Data **11**)  Supplementary Dataset 11
Genes (356): EGR1, NEUROD1, RXRG, SIX1, SOX10, RORC, MSC, MEOX1, NEUROG2, CREB3, NRL, CUX1, RFX5, ZEB1, MITF, BCL6B, NFKB1, MYBL1, NR3C2, POU3F2, TFDP1, ESRRA, NOTO, KLF5, SIX2, KLF4, SCRT1, IRF8, FOXH1, FOXP1, NR3C1, CTCF, POU2F1, TP63, RUNX2, E2F8, MEF2B, HSF4, GATA1, E2F2, RXRB, BHLHE23, RARA, EGR3, RUNX3, HOXA10, ETV4, HOXC10, MEF2A, PPARG, HOXB13, HINFP, PBX1, KLF14, NR4A2, GCM1, HOXD12, OLIG2, ZNF24, JDP2, MLXIPL, ELK1, ZSCAN4, TBX2, HEY1, HLF, PHOX2A, FIGLA, CEBPG, SCRT2, ETV5, EBF1, RFX4, POU6F1, RELA, GLIS3, TCF7L2, OLIG3, DUXA, JUNB, TF, E2F6, MTF1, TBXT, TEF, ZNF263, POU3F4, ZNF740, POU3F1, SOX21, NFE2L2, ARNT, MAFK, DUX4, HOXC12, POU5F1B, LHX6, HSF2, FOXI1, HNF1A, TFAP2C, NR2F2, CREB1, SP4, ZBED1, RELB, NFIC, JUN, ETV1, NR2C2, HNF1B, YY1, POU3F3, PROX1, GBX1, RFX3, ATF7, ZBTB7C, MYBL2, ASCL1, MEF2D, NHLH1, NFE2, TGIF2, TBX21, IRF3, PBX3, CENPB, FOXF2, REST, FOXC1, ZBTB33, PKNOX2, TWIST1, POU4F2, NEUROD2, PAX9, LBX2, FOXP2, FOXK1, HOXD13, PRDM1, ZNF143, IRF5, SP8, NR1H2, HOXB3, NR4A1, E2F3, ESR1, HEY2, ZNF384, FOSB, NFYB, ELK4, ZNF282, SPIC, IRF7, AR, MYF6, SOX9, TP73, TCF3, PITX3, FOXC2, HIC2, SRF, PPARA, NKX2-3, ZBTB7A, MXI1, LEF1, RUNX1, BATF3, POU4F3, GRHL1, EHF, MYCN, NFIX, GABPA, VENTX, GLIS2, GLI2, ELF1, STAT3, ETS1, ZIC3, YY2, MYC, DBP, RXRA, JUND, SOX15, XBP1, THAP1, ERF, NFKB2, HESX1, TBR1, GATA2, GRHL2, SREBF2, RAX, SMAD2, BATF, FLI1, HMBOX1, TBX19, POU4F1, HIF1A, TEAD4, GCM2, POU2F2, IRF1, MNT, PROP1, IRF9, USF1, FOXB1, CEBPD, GSX2, MAFF, MYB, TFEC, ESR2, BARHL2, HES7, STAT1, CUX2, GSC2, MNX1, MZF1, ESRRB, TFCP2, HOXA2, ELF5, NFYA, FOSL1, NFIL3, ZBTB7B, FOXA1, CREB3L1, EGR2, MAF, SREBF1, ONECUT3, FOSL2, E2F7, CDX2, ELK3, SP3, PLAG1, LHX2, ETV3, NR2F1, TEAD1, GSX1, SMAD3, TFAP2A, FOS, PKNOX1, SOX8, MLX, SPDEF, PAX5, ERG, RORB, EVX2, CDX1, ZNF410, ETV2, ID4, RORA, ATF4, TEAD2, MEF2C, ONECUT1, EN2, ONECUT2, IRF4, HOXA13, ESX1, TFAP4, CEBPB, ZIC1, POU1F1, RREB1, SOX4, MAX, FEV, INSM1, NFIA, NFATC3, SNAI2, GLIS1, TFAP2B, SRY, CEBPA, TP53, NRF1, SP1, PBX2, MIXL1, ZIC4, HSF1, NKX3-2, USF2, KLF9, EOMES, MAFG, BACH2, ELF3, CTCFL, EMX1, GATA6, BHLHE40, EMX2, PAX1, NKX2-8, POU5F1, TAL1, ZBTB18, TCF4, EVX1, SOX13, ETV6, TCF7L1, TFEB, BHLHE22, KLF16, E2F4, E2F1, CEBPE, TBX20, EGR4, KLF13, HOXB2, REL, HES5, FOXK2, TGIF1, HOXC11, GBX2, SP2, RBPJ, TFE3, HNF4G, OLIG1, BHLHE41, MEOX2, SPI1, GSC, RFX2, IRF2, HNF4A, ELF4
